Source: Rummagene, which extracts columns of genes from supplementary tables. Genes are given as human symbols even where the study used another organism, and not in the table's order.

Genes (17): BATF, BCL6, CD8A, CXCL10, CXCL12, CXCL13, CXCR4, EOMES, GZMA, GZMH, IKZF1, LEF1, NR4A1, SATB1, SLC40A1, TCF7, TIGIT
Column: sciadv.aeb7225_sm.pdf-2-Unnamed_1

Genes (14): CCL19, CD69, CD79A, CFH, COL4A1, CXCL12, CXCL13, FCRL5, GPR183, LTB, MCAM, MMP14, NR4A1, RGS5
Column: sciadv.aeb7225_sm.pdf-2-Unnamed_7

Genes (20): BDH1, C1QC, CD68, CDH11, COL5A2, COL6A1, CPVL, DCDC2, EFNB2, H1-4, HAMP, IFI30, KIF22, KRT7, MAP3K11, ORMDL3, PODN, POLR2G, PSAP, VNN1
Column: sciadv.aeb7225_sm.pdf-2-EDEM1

Paper: PMC13557079
